Paper: PMC7363107 (part 1 of 2)
Gene lists read by software from the paper's tables and supplementary files (Rummagene). Names were converted to human gene symbols, whatever the organism studied; row order is not kept.

Column: ppat.1008671.s020.txt--gene
Caption: Combined DGE list based on Perth09 HA expression status within infected cells.(TXT)  Click here for additional data file
Genes (10): ATF3, JUNB, ATP6V0E1, DAZAP2, TMSB4X, YBX1, FTL, AOPEP, CXCL8, TMSB10

Column: ppat.1008671.s013.txt--gene
Caption: Combined DGE list based on Cal07 NP expression status within infected cells.(TXT)  Click here for additional data file
Genes (283): EGFR, HAPSTR1, AKAP13, TRIM44, PFKFB3, RPS9, DSTN, EPB41L1, PHF3, SYNJ2, RPS26, PHF20L1, UBN1, THUMPD3, CLCN3, AR, GCNT3, EPN2, SBNO1, TAX1BP1, CTNNA1, FNDC3B, CCM2, TTC3, SRC, ATP1B1, NR2F2, MLXIP, SLC39A14, HHEX, ATP6V0E1, KYNU, DSP, BICC1, PRKAA2, NAA60, USP47, CAPN7, PGD, DUSP5, ZNF638, AFF1, PLS3, PRRC2C, TACC1, NR1H2, TGFB2, PTPN12, PLEKHA3, SUDS3, TCF12, PDE4D, TAOK1, GLS, SPATS2, MTHFD2, ANXA1, LPP, MLPH, GALNT1, PSAT1, SLC52A2, DOCK5, NRP2, EPAS1, TPM4, SMAD5, SRSF5, SPSB1, TNKS2, TGFBR2, GRN, ACTN4, STAG2, CPSF6, CLDN2, TNPO1, ZFP91, AP5M1, SLK, SHOC2, ALCAM, MALT1, LIMCH1, MBNL1, SELENOI, ITPRID2, GPC1, SQSTM1, EIF2AK4, GULP1, MARCHF6, LSM14A, SLC12A2, NRBP1, EIF4G1, SSR4, RNF187, PCYOX1, EIF4H, RALGPS2, ETNK1, PTPN11, SUPT6H, SLC22A3, RASA2, ALDOA, SMAD3, USP9X, DAPK1, TXNRD1, TMSB4X, APLP2, NFAT5, CAST, FMNL2, BACH1, GHITM, IGF1R, MRPS12, B4GALT1, GADD45A, PDE8A, TACC2, EXOSC4, ILF3, AP1S1, PALLD, TUBB, ANP32B, GPAA1, LARP1, VASP, LIMS1, VCAN, JADE1, TOMM40, TSKU, ATP5F1D, ALKBH5, ICE1, AP2B1, THRAP3, C1GALT1, PDCD6IP, CAMLG, MAP1B, SMOC1, MSN, PRSS23, CANX, SPECC1, AKAP1, TUG1, ACADVL, ATP2A2, NPEPPS, GIGYF2, HIF1A, NONO, CLTC, NFIC, ABHD2, WWC1, RETREG2, FAM91A1, SLC25A37, MET, UHMK1, PSMA4, PTEN, CPEB2, FLNB, HSPA4, CUX1, AXL, CEBPB, EPHX1, USO1, APPL1, FAM120A, PPP2R1A, PON2, SAMD11, INSIG2, LRRFIP1, MRNIP, PAQR5, ABCF1, CMIP, ADAM9, TNRC6A, PKN2, WNK1, EGLN2, JAGN1, SYT1, BBX, ZBTB38, CNTN1, ZNF581, MKLN1, HNRNPA1, GTF2I, DYNLL1, MACF1, PDXK, ERBIN, ABCC1, LDHA, NCOA3, CPEB4, SLMAP, TEAD1, ALDH3A2, RANBP2, MYO1B, ALDH3B1, PAPPA, TSPAN14, WWC2, GOLGA4, CYP24A1, MNAT1, SEPTIN9, ARHGAP35, TRIM56, ABCC3, LASP1, GMPS, TMEM147, PAFAH1B2, RHOBTB3, HKDC1, RDH10, ARHGEF12, QKI, KDM1A, CRIM1, TRIM41, NFIA, RBM33, CAPN2, SPTBN1, ITGAV, GLIS2, FOSL2, KLF13, PRDX5, PPIA, URI1, TNRC6B, ABCC2, SLC44A1, NUTF2, CLIP4, RAB7A, GPRC5A, SOCS5, TSPO, GGCX, RNF217, SMOX, EHBP1, TSPAN4, EHMT1, KTN1, CXXC5, ADGRG1, PBX1, CCNK, VPS13A, ARHGAP5, TANC2, CD151, DPYSL2, DDX27, RAB27B, MSI2, NOP53, REPIN1, RAB31, PHF14

Column: ppat.1008671.s017.txt--gene
Caption: Combined DGE list based on Perth09 PB2 expression status within infected cells.(TXT)  Click here for additional data file
Genes (70): TIMM17A, MGST3, NDUFB10, SAP18, AP1S1, ARL6IP4, MYL6, BTF3, EIF5A, CCNG1, AGGF1, NME4, NAA20, RPL35A, GTF2I, TMA7, HES1, PSMD8, NUTF2, SNRNP25, PTMS, MALSU1, POMP, CYP24A1, RAN, SMIM26, ARPC2, SLC2A4RG, ABCC3, METRN, ATF4, PGAM1, FST, TMSB4X, LSM8, DSTN, GEMIN6, SYNGR2, NDUFV2, UNC50, RNF213, PRELID1, GPX8, PBX1, MAF1, ATF3, PRRC2C, EI24, GUK1, NDUFB4, PET100, DHRS3, AHCYL1, ATP6V1G1, GNG11, NR1H2, COX4I1, SLIRP, RBM3, GTF2H5, UQCR10, SCD, RBCK1, C14orf119, SNRPD1, FTL, MLEC, SMS, UBB, MT-CYB

Column: ppat.1008671.s010.txt--gene
Caption: **S3**  Combined DGE list based on Cal07 PB2 expression status within infected cells.(TXT)  Click here for additional data file
Genes (34): TXNRD1, NRP2, LDHA, LSM14A, CYP24A1, RPL10, SQSTM1, BBX, GLS, GTF2I, ARHGAP5, MAP1B, AP2B1, HIF1A, MBNL1, TSPAN4, CLTC, LRRFIP1, VCAN, PEBP1, HSP90AB1, PRRC2C, TNPO1, ATP1B1, KTN1, CANX, TAX1BP1, TGFBI, SPTBN1, NOP53, NUTF2, EGFR, RPS9, ZBTB38

Column: ppat.1008671.s016.txt--gene
Caption: Combined DGE list based on Cal07 NS expression status within infected cells.(TXT)  Click here for additional data file
Genes (399): ATP6V0B, HSP90AB1, SPP1, YPEL5, CANX, PSMB4, MICOS10, PTMA, SSNA1, MAP1LC3B, APEX1, SET, SOD1, RBX1, RPS5, GPBP1, RAN, NDUFS8, COL6A3, DSTN, CYC1, RPS12, DYNLL1, EIF3M, NDUFB4, SQSTM1, MRNIP, BEX3, EIF1B, COA6, AOPEP, SNRPC, C19orf53, SURF2, ITM2B, POLR2H, NME2, MORF4L1, NOP53, MT-ATP6, VDAC2, CIRBP, MYL12B, POLG2, UBL5, PDCD5, ATP5MC1, PFDN4, GNG11, RPL14, ATP6V0E1, SNRPD1, ATP1B3, SLFN5, CD99, RPL35A, TUBB4B, TMSB10, RNF7, TBCB, ERGIC3, RPS27A, NPM1, GSTO1, MTHFD2, MRPL33, USP1, RPS21, MANF, UQCRQ, PSMC5, RPLP2, ZNF567, HEBP2, SMIM19, EIF2S3, TMED9, UNC50, LGALS1, PET100, CALM1, COX8A, CISD2, AKR1B10, RPL13A, RPL28, NSA2, TIMM50, LAMTOR2, ATP6V1G1, PLP2, TMEM14C, RPL13, SEC61B, PRDX4, RPL23A, PAPOLA, COX7B, EEF1B2, MT-CO1, EIF5A, UBE2R2, DYNLRB1, RPP38, EIF5, MT-ND3, HERPUD1, NDUFB5, PSME1, COX5B, COX20, TSPO, LDHA, COA8, RPL10A, SNRPB2, UQCR10, TGFBI, RNF5, ACTN4, ATP5IF1, NOP56, TPI1, MRPS12, MT-CO3, SLC25A5, PTP4A1, POLR1D, POMP, KIFBP, RPS9, PRDX5, PRDX6, PSMB3, SBNO1, ROMO1, CYP24A1, TRIB3, HNRNPA1, BDP1, SMIM26, MT-CO2, BAX, TMBIM6, MPHOSPH10, CAV2, HHEX, TMSB4X, HOMER2, UPP1, MZT2B, NBEAL1, UBE2D2, MORN2, MGST3, SRSF3, LUC7L3, COX6A1, ENY2, GPX4, CFAP68, ARL6IP4, SSR4, NDUFB2, TMOD3, RPS24, STMP1, RPL11, CDC42, SNRPE, SERF2, EPHX1, SAT1, MT-CYB, TVP23B, RBM3, SSB, CKS2, MT-ND2, PRP4K, TXNRD1, MT2A, MRFAP1, SSBP1, HIGD2A, EIF3F, PCNP, SMDT1, PPIG, PARK7, FBXO22, LEPROTL1, PCF11, RPLP1, RPS8, EMP3, PHPT1, PSMD8, PPP4R2, CYSTM1, CAV1, PPDPF, COX4I1, MT-ND6, HSBP1, NAA20, PCBP1, ATP6V1F, RPL41, NDUFA1, UBE2B, SUB1, RPL15, NDUFV2, RPL31, C19orf33, ISCU, TCEAL4, COX7C, CD151, UBA52, RAC1, NDUFS3, MRPL41, GGNBP2, ELP5, UBB, RPS28, NCOA7, MTDH, ATF4, HSPE1, ACTR3, RPS18, VMA21, ATP5F1C, RPL34, COX6B1, NDFIP1, TFG, ZNF207, SLC35E3, EDN1, RTRAF, MT-ND5, RPL5, RPS15, NDUFS5, MIER1, SAP18, BRI3, RPL37A, RPL21, RAB4A, PFDN5, ANXA1, DDIT4, TCEAL9, REST, ACTB, HTATIP2, PSMC4, POLR2F, MAF1, SLIRP, POLR2K, RPL27A, MGST1, VIM, GABARAPL2, EIF4B, MRPL32, ATP5MG, UQCC3, MYL6B, RPL10, GTF2H5, PQBP1, RPL36A, RPS3A, RPL7A, TXNDC17, OSTC, BRK1, PCBP2, BASP1, UBE2A, TUBB, GRHPR, TMEM147, B2M, FAM177A1, MYG1, SLC25A3, RPL27, PTMS, RPS11, NPIPB5, RAB7A, RPS7, HNRNPUL1, MYL6, NXT1, KRT18, SOCS4, RPL36, H3-3A, FKBP1C, SH3BGRL3, LMO4, ACP1, NDUFB3, HSPB1, TMED3, RPS27, CALM3, EIF3I, EIF1, EIF3J, SRGN, NENF, NDUFB10, CAMTA1, MT-ND4L, RPL19, MCRIP2, LSM3, PURA, BUB3, MDH2, ABRACL, FTL, BTF3, MRPS6, YBX1, MRPL34, MIF, TIMP1, LRRC75A, MRPL22, RPSA, BANF1, IPO7, SNRPF, CTSL, UQCRH, RPL38, TSEN34, RPS19, PEBP1, USP8, STRAP, NDUFB9, MT-ND1, MT-ND4, NRBF2, CCT6A, ATP5F1D, MRPL57, PRELID1, CISD1, TTL, RNMT, TMEM126B, CHMP5, CHCHD1, EIF3K, SDCBP, PGD, CARD19, TOB1, UFM1, IMP4, NOL4L, SELENOH, RPS3, PMAIP1, MRPS21, MFF, ALDOA, GAPDH, C12orf57, PABPN1, RPL18A, TPD52L1, DBI, NNMT, PSENEN, TOMM22, BBLN, SPCS1, HMGA1, KIAA0232, PGAM1, MRPL18, ANP32B, ZNF90, OAZ1, PPIA

Column: ppat.1008671.s008.txt--gene
Caption: **S1 Table**  All host genes differentially expressed between Seurat clusters of Cal07 infected cells.(TXT)  Click here for additional data file
Genes (2049): WNK1, H2AC19, NONO, H3-3A, THAP11, SELENOH, NAA20, GID8, PDIA3, CDC25B, RBM33, SELENOT, IAH1, OAZ1, RCN2, RTF2, ARHGEF12, TMED9, FCGRT, ARF6, CAV1, CALM3, UBE2V2, DCTN5, C19orf53, ATAD5, KIF23, TCERG1, TSNAX, NSA2, SAMD4B, SBNO1, UBE2I, CLTC, RBX1, CFLAR, TAX1BP1, SLFN5, CRTC3, RNF8, MDM4, BPTF, RPS25, MRPL42, ALDOA, AGO3, SRP19, SLC30A5, LDHA, FBXO9, RPL31, MRFAP1, RPL14, RAD23B, SS18L2, TAOK1, TFAM, LIMS1, PRKCI, MRPS18C, LACTB, TGFBI, USP42, TRIO, PHPT1, NDUFS4, MYL6, GADD45A, UBASH3B, AP1S1, CDC42SE2, AP1AR, FABP5, RNPEP, CARD19, TGFB2, ITM2B, DNAJB11, JADE2, RHBDD2, CEP15, TOP1, PAK1IP1, RAD51AP1, RPN2, DCAF6, SRP54, PSMG2, KCNE4, LRRFIP1, FEM1B, PRPF38B, MFF, ZNF37A, DESI2, PQBP1, API5, NPIPB5, SYAP1, H2AC20, GNB2, SHOC2, CDV3, PGAM1, MAK16, LRFN4, CPSF2, SRSF3, CLTA, HSPA4, NUDC, RUSC1, CEP57, MYEOV, RESF1, STARD3NL, PSMC6, RNF5, HIGD2A, ZFYVE21, PAK2, CCNK, MAP4K4, RPL11, TPX2, RETREG2, ETNK1, KIFBP, UBLCP1, NOM1, ARHGAP5, ARID5B, SAFB, ARF1, HSPB1, FJX1, STX16, ZMYND11, COPS6, TRMT10C, SNRPA, ZNF207, RPL23, TPD52L2, RAP1A, AKR1B10, DNAJA1, SLC6A6, ANTKMT, SMAP1, IFIT2, DGUOK, SET, WDR43, SCOC, GABARAPL2, TUSC3, TCEAL9, DDX46, CAPNS1, MPHOSPH10, MT-ND5, ACTR10, NHERF2, RNMT, CLPP, CHMP2B, YIPF4, UBE2L3, AGGF1, TOX4, U2AF2, ZBTB1, NDUFS8, GPBP1, ILF3, RPAP2, SLC35E3, LARP1, MTHFD1, CCZ1, NDUFAF6, EWSR1, INTS10, ZNF664, SLC51B, RPL34, EBAG9, BUB3, DDTL, CDC73, DNAJB4, POM121, MRPS7, SPCS1, SNRNP25, DENND10, DUSP5, ELF3, MYG1, FLVCR1, CPSF6, GYG1, GNAS, CHRAC1, RPL36A, URM1, CFAP36, TEAD1, BORCS7, ICE1, NDFIP1, NRG1, TPD52L1, ARRB2, PTPN12, RBBP4, MLLT10, CALU, ERP29, SLIRP, EIF4E2, POLR3D, PMAIP1, MID1IP1, SNRNP27, SLC12A2, RNF181, SSBP4, MACF1, UBTD1, INCENP, SERF2, RAD17, SPINK6, SPP1, CNOT2, ZNF444, BCL2L12, H2AC6, AXL, TRIB3, PPARG, NOLC1, NSRP1, CREB3, BLVRA, SLMAP, HMOX1, NDUFB4, AIP, TMOD3, EIF5A, RLIG1, CFD, MAP1LC3B, UBE2D1, GOLIM4, COASY, AFTPH, TNFAIP2, SDCCAG8, CALCOCO2, PFKP, WWC1, SMAD5, COX4I1, PTPRS, RPS5, PDCD6IP, TES, ITGA3, RAD50, RSBN1L, PSMD11, SRC, RNF213, PROCR, SLC2A4RG, RSPO3, SYT1, RPL7A, PDCD5, CHD2, PSMD2, CALM1, FAM110A, CAND1, GPAA1, SSBP1, NPEPPS, H2AJ, STK4, RMND5A, DR1, SRGN, RPL13, AIMP1, CUX1, SMOC1, SLC52A2, NDUFA1, SCD, GTSE1, ITPA, STMP1, ANXA8L1, ZNF638, UBL5, EEF1B2, KNL1, BROX, CENPW, PTEN, NUP42, ORMDL2, GINM1, HTATSF1, TSEN15, VPS13A, ZNF567, DDX3X, PPIF, TYMS, GIGYF2, ATP1B1, MAN1A2, XRN2, SUGT1, GIGYF1, SFN, WSB1, MIDN, KIFC1, CYB5R4, TTC9C, ACSL3, GOLGA5, CDC37L1, RNF2, MT-ND2, CLIC4, KPNB1, MRPL41, GPR137B, HDAC1, PSMD3, PSME1, RO60, TMEM14B, TEX264, QKI, PTPN1, DHX9, DECR1, CDKN1A, MRPS21, KMT5A, VCL, RAB7A, ATP6V1C1, USO1, EIF1AY, TP53, NET1, DCAF7, TMEM109, ADK, CAV2, OGFR, UGDH, UBE2Z, NRBP1, WTAP, RPS24, TROAP, OPTN, NDUFS5, PAICS, EIF3K, XRCC5, MAPRE1, TRIM59, PRSS23, MAPT, USP22, PPIG, RNF217, KIAA0232, RPLP1, SRGAP2C, UBE2F, EIF3C, MRPL18, MDM2, FXYD5, MAP3K13, MALT1, CAPN7, WWC2, VDAC3, MINDY2, SLC39A10, CDKN3, PRDX5, MNAT1, IFNL1, LGALS1, NASP, BAG2, TMEM126A, VPS26A, APOLD1, FOSB, TNRC6B, RPL10A, ARCN1, RPL36, CMAS, HSF1, COQ10B, TSPAN14, IARS2, EREG, ZC3H4, AKAP12, TIPRL, DDIT4, UBE2R2, FDX1, ATP6V1F, TIMM17A, NME1, TRA2A, UFC1, NR1H2, TARS1, NOA1, COL6A3, CCDC50, POLR2M, UBE2E1, COMMD4, SPECC1, RBMX2, POLR2K, NDUFS3, CDS2, UBA52, SLC3A2, LAMTOR4, NCOA7, BMAL1, RPL10, ATP5MC1, BRK1, CCSER2, RPS9, MAGEA3, AKAP13, MLLT11, RRAGA, TMED3, CHMP5, TSEN34, LCN2, FAM32A, EIF2S1, LSM3, TRIM41, ATP5F1D, PSMC2, PARD6B, ARL4A, CDKN2C, TGS1, IPO7, CHMP1B, MANBAL, GULP1, GSTO1, SWI5, COX5B, MRPL44, MOB4, H2AC13, HHEX, HMGB3, UQCRH, UGCG, SON, MRNIP, CBFB, ZNF84, YWHAE, F2RL1, MRPS11, ZBTB35, OSBPL9, SMIM19, TRIM28, UBE2E2, SPR, EIF5B, PPP2R1A, EIF3F, METRN, ANTXR1, MSN, CNN3, WBP4, PLP2, RAN, CHCHD5, SQLE, CCNG1, DKK1, AHSA1, CHD9, UBE2E3, COX6A1, DPYSL2, SRRM2, GTF2H5, LRRC75A, TSKU, LAMP1, TMEM43, SIVA1, RXYLT1, PFDN6, EP300, ADM, MGST3, UBE2D2, SNX2, C6orf141, ZNF22, ITM2C, TOMM22, EIF4G1, USP14, ATP6V0B, TBK1, PRR11, FBXO22, AHCYL1, SH3GLB1, MAPKAPK2, MT-ND6, CDKN1B, GSTK1, CAMSAP2, LBH, CDC40, RPS15, CKS2, HNRNPA1L2, RNF26, NOP56, ABRACL, PHKB, BACH1, AP2M1, UTRN, DEF8, DDX1, EIF2A, MPST, TMEM147, AKAP1, WWP1, MSRB2, CMTM3, NFIA, PCMT1, NUDT1, XPOT, GLS, CRIP1, GUK1, PCBP2, TTC19, COX6B1, FST, RER1, YWHAZ, ZCCHC7, NDUFAF3, MRPS2, CPEB4, NUTF2, GLRX5, C12orf57, TECR, TASOR2, PDCD6, UFM1, EIF1, PAPPA, EXOSC4, RAD23A, SOD1, UBN1, OGFRL1, PRRC2C, SMC4, SGO2, MRPL45, PPP4R2, RBM25, EIF2S3, HMMR, MIS12, PCED1B, NAXE, TRIM13, UTP23, CAST, SRRM1, GLIS2, TPM4, MISP, SACK1D, EID1, ZNF507, MAF1, NQO2, RPS3, TUBB, UPP1, NLN, NKTR, VASP, MKLN1, EMC10, COL4A2, APPL1, RRP15, EGLN2, TIMM50, HNRNPAB, NR2F2, FOSL2, HNRNPUL1, EIF3L, RWDD1, SMCHD1, FBLN1, SPDL1, DDX27, PTS, CCNF, LSM6, DHX8, ATP5PB, YWHAH, PLD3, ADNP, ATP5F1C, PPIA, USF2, ADAM9, YTHDF2, USP16, CRIPT, RAI14, TFG, POLE4, UCHL3, ERBIN, CHMP4B, SLC9D1, NDUFA9, SOWAHC, DNAJA3, EFHD2, FBXO7, MET, FGB, DUSP23, KCNK1, TTC1, PGLS, ARPC4, YBX1, EBP, SOX4, POLR3F, CDA, NPM1, RRM2, PHGDH, ATXN7L3B, GABARAPL1, ARL13B, RPSA, DYNC1I2, SLC25A37, MAP3K8, PRNP, BIRC2, SMC3, C1orf53, CXCL1, DCTN6, RTF1, ERC1, PKN1, CDYL, EGFL7, CTNNA1, KLF3, BLOC1S1, EIF4A2, PMPCB, RANGRF, TOMM40, SLC25A5, KMT2A, CDK1, NUP50, H1-0, CDK16, SCP2, CISD1, SMARCAD1, GPRC5C, NOL4L, MAP2K4, BIRC6, MLPH, TTL, C1orf122, MTRFR, TRAPPC2L, TSSC4, RPL23A, TFDP1, MGST1, PPP1R15A, ENTPD6, ARL8B, ENDOV, ABCE1, SLC25A3, TTC3, NRBF2, PPP4C, UGP2, MYL12A, MRPS9, MANF, LAMTOR2, CCDC137, EMC4, CTSA, IGF1R, ADGRG1, SLAIN2, VAMP3, DSTN, FAM177A1, NGDN, PPP2R2A, PIN1, GPX4, MRPL19, RBCK1, RAB2A, PDGFA, PAFAH1B2, SNRPB2, RPS12, ACADVL, SDF2L1, MTHFD2, CDC42EP1, MRPL40, RAB32, COL18A1, GALNT1, FNTA, CTDSPL2, GMPS, CCT2, MIA3, AVL9, CIAO1, RPL41, PPM1A, BASP1, MRPS26, ARID1A, MIDEAS, MPRIP, NDUFB9, MTA2, CTTN, MRPL48, HAX1, MYBL2, HADHB, MDH2, CLDN2, AKAP9, CLCN3, PTMS, SNRPD1, XRCC6, OSGIN2, TCF25, NXT1, DNAJC25, MELK, GTF2I, CCDC85B, SPAST, SUDS3, CBX6, FAM50A, MRPL33, EIF3I, EIF5, BHLHE40, ALDH3B1, POLR2F, PMF1, CDC20, CSNK2B, KGD4, NDUFS7, PRPF31, TAF3, GCNT3, FOXN2, CD44, HYLS1, PUS1, HNRNPH1, ELK3, ACTR2, GPAT3, AP5M1, UBALD2, PHACTR4, MT-ND3, BSG, SKA1, PIGT, PSMA4, ERLEC1, IREB2, PARPBP, GTF3A, AREG, PWP1, PLK1, RBM3, DGKD, SYCE1L, TMPO, GNL3, CIRBP, DHRS3, ANXA1, VKORC1L1, ERGIC3, COX14, CHCHD1, ARIH1, CYB5D2, GTPBP4, RIT1, AMD1, PIK3R1, PLEKHA1, HPCAL1, NNMT, NDUFB5, SDHC, NRP2, ROMO1, TMEM106B, NUCKS1, SDC2, MRRF, URI1, CKAP2, MRPL52, ZNF581, PRMT1, NABP2, TCOF1, EPN2, TMTC3, TMEM183A, EIF3M, CRIM1, ZNF146, SMAD2, ADAM15, ZMAT2, RPL13A, NDUFB10, GET3, PNRC1, CPE, CAP1, MAP2K1, RB1, SNRPF, SH2D4A, SMDT1, TMEM14A, YLPM1, ARL2, DHX30, MT-ND4L, PCGF5, LAPTM4B, HMGN2, PA2G4, EIF2AK4, PPP2R5A, PRDX6, TPI1, PTMA, SLC25A33, BAMBI, ARIH2, RAB18, HSD17B12, IFITM2, NDC80, ZNHIT1, PSMD7, OCIAD1, ARL14EP, NFIC, CDC5L, RNF114, C5orf24, DDX18, ZFP91, ACTN4, U2SURP, ATP6V1A, PFDN4, HILPDA, VBP1, CBLL1, HCCS, LUC7L3, ZCCHC9, WDR3, TMEM51, SAT1, HNRNPM, ZNF326, FXR1, RPS7, ATP5IF1, GNAI3, HSP90AB1, PLS3, DBI, PPP2R5C, FTL, PPP1R12B, TSN, QSER1, ARHGAP11A, METAP2, LMNA, ELOA, BMERB1, RNF10, MYC, PSMF1, SFXN1, FYTTD1, TMEM248, RALBP1, ZFAND6, NOAZFP, UTP11, NIPSNAP2, ACTR3, FLYWCH2, DCAF10, EPAS1, METAP1, TOR1AIP2, COX20, KPNA2, NAA60, HSBP1L1, PTPN11, MGME1, RUMY4, CEP55, SRSF5, PPP1CB, CENPF, DAP3, EHBP1, NUCB2, PLEKHA3, ZNF7, DNAJC10, KIF2A, SRSF11, NDUFA13, MARCHF5, NUBP2, KNSTRN, GPC6, CMC1, UBXN2A, RAB5A, GRPEL2, HOXC9, VEGFA, VMA21, DNAJC3, CD81, CPLX2, CD46, CD151, LSM8, LMO4, NBDY, PSMD1, ABCC1, SNRPN, FGF2, ZYX, RTRAF, TMX2, PXMP2, GMNN, EI24, PSMD13, RUVBL2, MRPL22, RPS8, MRPS6, ZEB1, PFDN5, DDX42, SAE1, BTF3L4, MARCHF7, GTF3C4, REEP3, RPL28, ELP5, CAMTA1, COX8A, SETD5, UBAP1, LGALS3, MORF4L1, THUMPD3, COX7C, NMT1, SRSF6, MBNL1, SUCO, GGPS1, NDUFS6, FLNB, ATP5MG, PCBP1, AP2A2, PHF20, BRIX1, MALSU1, RPAIN, HM13, SPNS1, EVA1C, HACD3, RAP1B, NUSAP1, MRPL57, C14orf119, APOC1, EGFR, BIRC5, C1GALT1, MND1, SNORC, CAPN2, MIOS, RTN3, DKC1, TPM1, NCAPG, MAPK6, PCNX4, TNFRSF12A, RPP30, FKBP2, RRP1B, ATRAID, EPDR1, GCNT2, IMP4, TMEM126B, UHMK1, RANBP1, AKR1B15, EIF3B, PCYOX1, TTC39C, HERPUD1, C15orf61, ATP6AP2, B4GALT1, RALA, TERF2IP, COQ4, RPL15, IFRD1, CTCF, MT-ND4, PON2, PRXL2A, PTBP1, DUT, RPS20, SRGAP1, TACC2, UBA2, TIMP1, SEC61B, CCT7, DDX10, PRKCSH, FUS, GLIPR1, UBE2K, SLK, CDK7, UQCRQ, ANXA3, PBX1, CSNK1G3, GSTP1, MPHOSPH8, BYSL, BLOC1S4, CNIH4, C12orf75, CHPT1, PIN4, ADRM1, BTBD3, H4C3, PALLD, TMEM208, PNKD, MAP1LC3A, PSMC5, TMA7, G3BP1, RCC1, ANAPC16, TLK2, SULT2B1, NDUFA3, UBE2A, TAF15, BCL2L11, WIPF2, SKIL, NDUFV2, YTHDF3, ZNHIT3, SNRPD3, ABHD2, EIF3J, DHX40, SYNE2, CREBRF, NOP58, AATF, HIF1A, ANXA4, RPLP2, AGPAT5, KIF22, NFAT5, AP2B1, SNAPC1, RPL27A, VDAC2, GOLGA3, ING2, MORN2, CD9, IFIT3, HSBP1, SLC39A14, HSPE1, SRP9, MLEC, IMPA2, MSL3, CREM, RPS21, AR, SUZ12, CD55, AMZ2, TPBG, KRT7, MYL6B, HMGA1, ITGAV, ABCF1, HIPK3, VAPB, TANK, TENT4B, PDHA1, RCOR3, CMIP, FSCN1, NCBP2AS2, PDCD11, CTSL, RHNO1, PRR13, TLCD4, PTCD3, TRNT1, CAPZA1, BCCIP, MBNL2, PPP3CA, HNRNPA1, UTP18, TUG1, SART1, TSLIG2, ALDH2, PHF20L1, TXNDC17, TCIM, PEA15, PDE4D, JUNB, AMFR, EMP3, SDHD, RALB, RPS18, DAZAP2, ACOT13, CYSTM1, CEP350, TNFSF15, RPS26, CD99, AAMDC, APC, E2F3, COMMD1, MSH6, FAM217B, DYNLRB1, RIPK2, KLHDC3, ARHGEF28, JADE1, DRAP1, ASB1, TBPL1, OSTC, MCTS1, SYS1, SENP6, AOPEP, F2R, OSGIN1, ANKIB1, EIF4B, RNF4, PRCC, UBE2B, MSL1, WIPI2, LSM14A, PSAT1, PDXDC1, TNKS2, GATAD1, R3HDM1, MRPL15, SUB1, PNO1, C2orf68, KIF11, RNF111, PTPRA, MRGBP, NDUFB2, PHAX, CRIP2, PSMC1, SMARCA5, KIF4A, G6PC3, ZC3H15, HES1, ZFYVE16, FEN1, PHF14, CYB5B, GAR1, LCMT1, SEC62, UBE2Q2, YEATS4, CISD2, RNF11, NME4, CISD3, NOL11, CYP24A1, SUPT6H, CDR2L, FRG1, GOLGA7, PIM3, RBM28, USP1, ENY2, CXXC5, CCNB2, PKP4, BNIP3L, IFT52, GRAMD1A, SEC14L1, ISG20, EIF1B, MSI2, FOXK1, TMX1, ABCC3, PSMD4, AKR1A1, ISCU, GOSR1, TXNRD1, SLC20A1, SMARCD1, SPATS2, VMP1, SEPTIN9, GHITM, UQCC5, NOP53, UNC50, TMEM179B, POLR1D, GPRC5A, ZMIZ1, BFAR, POMP, FAM162A, OXA1L, ALKBH5, ERGIC1, RPS27A, RBM7, NICOL1, REST, ASNSD1, PDXK, TMSB10, SEPTIN11, MED28, HEBP2, SPTBN1, PRELID1, MRPL34, RAB10, GTF2IRD2B, ITPRID2, SELENOW, RPL27, FUBP3, GMCL1, CCDC77, TCEAL1, PSENEN, POR, SPINT2, IGFBP6, RNASEH2B, TCF7L2, KIF20A, POP7, BTF3, ZBED11, ZMYM4, FOS, MRPS12, SEC11C, ZNF90, MARCKS, GOLGA4, TSPO, DBF4, ENAH, PTPRJ, H1-4, PAFAH1B1, MDH1, SREK1, SUN1, TARDBP, HIKESHI, YPEL5, NUS1, TACC1, GOLM2, LRRC8D, IQGAP1, RRS1, RABEP1, GDF15, SRFBP1, PAIP2, ARPC1A, BICC1, PRMT2, ECT2, PARK7, OCLN, IGFBP4, PAPOLA, KRT18, RAB3IP, SYNJ2, CCM2, RARB, CWC27, JKAMP, PAK4, ATF1, FARP1, CCNB1, CEBPG, ZNF354B, PEBP1, DNM1L, CMSS1, RBBP6, CPNE3, TMEM165, ATP6V0E1, ADIPOR2, CCDC124, DYNC1H1, CRTAP, TMED2, CDCA8, PDLIM2, TRIM56, APEX1, MTHFD2L, RNF7, SNRNP70, SEPTIN7, SPATS2L, ALKBH7, SMG1, UBAP2L, TUBB4B, CHP1, DDB2, SRRT, VAPA, NCAPD2, NCOA3, TCEAL4, CCAR1, SRP72, CNTN1, ALDH3A2, SNX9, CBR1, NCAPH, ALCAM, NECTIN2, MRPL23, FMNL2, SYNGR2, ZFX, ZC3H14, GEMIN6, LUC7L2, YY1, LIMCH1, SMIM10L1, PRDX4, GRN, KMT2E, SH3BGRL3, PSMB4, TRIM44, PSMC4, BBLN, RIOK3, EDN1, RSPRY1, ANKRD12, SWAP70, DTD1, PYGB, NEK8, SUPT5H, IFI16, VCAN, COPS8, USP9X, RPS11, MAPK1IP1L, DAPK1, NR1D2, MARK3, DRAM1, RPL35A, PABPN1, EMC3, NIP7, YWHAB, NBEAL1, TGIF1, S100P, C6orf62, TM9SF2, UPF3A, NRP1, SHMT2, GARRE1, AGPS, CLIP4, SMC5, DSP, KYNU, RSRC1, SCCPDH, CEBPB, THAP2, SF3B3, CCT5, DLGAP4, MASTL, CRLS1, LARP4, ISG15, PDCD4, HPRT1, RBM17, PGD, GPATCH2L, SAP18, TACC3, KIF20B, THG1L, RARA, NOL7, BAX, GTF2F2, LEPROTL1, SCFD1, ZKSCAN1, SLC25A38, PELO, KXD1, UQCC3, EML4, BUD31, TMEM50A, IGFBP1, TERF1, SNRNP48, ACTB, TIMM22, ABCC2, ETS2, JMY, FYRD1, TMEM219, SECISBP2, PCNP, VPS37A, CENPH, PRKAR1A, KCMF1, REX1BD, ATIC, PALS1, ARHGAP11B, RAB9A, PSMB3, ATP6V1G1, CBX3, MT-ATP6, CKS1B, COA6, SIRT1, DNAJB6, SDCBP, BZW1, IK, NIT2, G2E3, ATMIN, MT-CO2, ARL6IP5, FKBP1C, FAF2, UBB, CAT, MRPL32, TYW3, NSD1, NDUFB3, TMEM14C, UQCRC2, YBEY, CDK13, NDUFAF5, SNRPE, CNOT9, EIF4A1, SLC39A7, SMS, RPL5, COA8, MT-CYB, CACYBP, USP3, RUNDC1, SNX7, RPS4Y1, SOCS4, BMPR2, COX7B, HNRNPL, ZWILCH, MRPS35, CSNK2A2, MYO1B, RAC1, GAS2L3, GALNT10, KHDRBS1, PSMB6, POLR2G, VEZT, TMEM141, COMT, CENPA, HEXB, LPP, MAP7D1, CAPRIN1, MT1F, ARF5, EPHX1, STAG2, WDR54, RAB11B, MSANTD3, ASXL1, ADORA2B, POLR2B, SSNA1, REPIN1, IST1, ARHGAP35, COMMD3, GCC2, PTP4A1, PHACTR2, MRPL4, DYNLL1, GOLT1B, PKIG, TCEA2, NUDT4, RPS27, ATF4, GEMIN7, SLC25A36, BBX, CDC123, FAM174C, MICOS10, STT3B, WAC, NANS, RPS6KB1, ANAPC11, FKBP4, ESCO2, UBE2C, SSR4, CLPTM1, GSTZ1, MZT2B, RBPJ, RPL21, PFKFB3, PCM1, PPIP5K2, ZC3H18, GRINA, SAP30L, DENR, TDG, MTDH, AKAP17A, BRD2, CDC42, RAMAC, NDUFS2, RDH10, RAB31, ZNF302, PIMREG, LRR1, FSTL3, SLC44A1, BEX3, CD2AP, RPP38, GPC1, CAMLG, OTUD7B, SH3BGRL, IGF2BP1, BRCA2, USP15, ARPC2, MGST2, RANBP2, GORASP2, TGFBR2, RNF187, PSMA3, WDR62, PLEKHB2, FGFR1OP2, USP47, PNN, GTF2H1, PDZD8, TLE4, SMIM13, PTTG1, HSPA14, PAQR5, SCML1, RPS28, GLRX3, RNF167, C11orf58, TRIP10, STK17A, EPHB2, BMS1, CCND1, RBM42, LEPROT, SURF2, ST6GALNAC2, AKIRIN1, INSL4, NBPF19, WRNIP1, PLEKHA2, BCAS4, MRPL54, CUL1, NFE2L1, BDP1, PGK1, PRPF6, XAGE1A, IRF2BPL, EPN1, TMSB4X, LAMC1, IQCE, MIF, ATP2A2, PPFIBP1, SRGAP2B, CPEB2, ZNF286A, RPL7L1, MTFR1L, SLF2, MT-CO1, INF2, EXOSC8, TVP23B, PCF11, RAB27B, CCN5, SPHK1, RNF13, BUD23, CKLF, GRHPR, MT-CO3, DUSP14, EIF4H, ARPC1B, CHAMP1, SMC2, PDLIM5, LASP1, USB1, SF3B2, EIF4EBP1, ZBED6, REXO2, TM4SF4, SLX9, INPP1, RPL26L1, CDCA2, ZNF580, RPL18A, ABI2, KDM2A, GGCX, PET100, RIF1, WEE1, SDHAF1, GPR137, THRAP3, SNX17, CALD1, CSGALNACT2, VIM, RARS1, MRPL12, SQSTM1, NEIL3, GNPAT, NDUFAF2, IGBP1, SAMD11, TIMMDC1, UCHL1, ATXN10, ATP1B3, STRAP, PPFIA1, C8orf33, USP10, CHURC1, VLDLR, BZW2, ZBTB38, AKR1C1, BCL7A, PRP4K, PHF3, DDX21, SPCS2, APLP2, IPO5, RPL37A, ZBTB43, QTRT2, XIAP, FAM111A, HNRNPA3, SSB, ARMC10, ARPC5L, ZNF121, ACOX1, ID1, NTS, ACP1, MPZL1, C11orf86, MYL12B, GAPDH, MRPS18B, POLR2H, DAZAP1, PPDPF, ANKRD36, EMD, RUFY1, ZNG1E, TBCB, ADSL, MT2A, CALR, SMIM26, RAB5IF, MIER1, PSMD14, TSPAN4, UVRAG, ZNG1B, PPM1B, FUNDC2, NDUFV3, LY6E, ZNF292, CENPN, ANP32B, ZNF511, SMAD3, LTV1, RAB4A, RACK1, SNRPC, PAXX, TNPO1, TUBG1, TALDO1, HLA-A, RAB11A, CTNNBL1, HTATIP2, GTF3C6, ATOH8, IFIT1, RABGGTB, KLHL5, NDUFV1, UQCR10, RC3H1, USP8, NENF, RAB21, KIF1C, NUF2, MRPS17, LRP10, CBX5, PEG10, LURAP1L, HSP90B1, FAM120A, UBXN4, OXSR1, RIC8A, B2M, RPL19, KLHL42, RALY, C19orf33, PIERCE2, METTL9, DNAJB9, BANF1, TMEM106C, PGRMC1, PSMD8, GRAMD2A, ANO6, RAB22A, RPL38, CYC1, RPS3A, GGNBP2, RHOBTB3, CTNNB1, TRAPPC4, NF2, BRI3, RNF34, TMEM70, DEGS1, GADD45B, CMPK1, KIF2C, H2AC12, DDX3Y, RPS19, RCN1, HMG20B, ARL6IP4, MAP1B, CANX, STIP1, NDUFAF8, AP3S1, STX3, PANK2, SND1, NIPA2, SFSWAP, MCRIP2, TMED4, HEXIM1, CCT6A, CDK12, SPEN, SAC3D1, ZC3H11A, BUB1B, NIPBL, TNRC6A, TMEM97, COPZ1, PKN2, PPME1, SMOX, RPF2, CAPZA2, MRPL37, MT-ND1, ANLN, SUSD2, TOB1, PURA, JAGN1, NME2, TMBIM6, SOX12, GNG11, HNRNPH3, SMIM20, MT1X, GPI, ARGLU1, ORC6, KTN1
